Paper: PMC4739640
Gene lists read by software from the paper's tables and supplementary files (Rummagene). Names were converted to human gene symbols, whatever the organism studied; row order is not kept.

Column: NIHMS670442-supplement-2.xlsx-SuppTable1_GEP_Matrix-Unnamed_2
Caption: cell types, naïve and memory B cells, plasma cells, NK cells, and myeloid subsets (**Supplementary Table 1**)
Genes (519): ABCB4, ABCB9, ACAP1, ACHE, ACP5, ADAM28, ADAMDEC1, ADAMTS3, ADGRE1, ADGRE2, ADGRE3, ADGRG3, ADRB2, AIF1, AIM2, ALOX15, ALOX5, AMPD1, ANGPT4, ANKRD55, APOBEC3A, APOBEC3G, APOL3, APOL6, AQP9, ARHGAP22, ARRB1, ASGR1, ASGR2, ATP8B4, AZU1, BACH2, BANK1, BARX2, BCL11B, BCL2A1, BCL7A, BEND5, BFSP1, BHLHE41, BIRC3, BLK, BMP2K, BPI, BRAF, BRSK2, BST1, BTNL8, C1orf54, C3AR1, C5AR1, C5AR2, CA8, CAMP, CASP5, CCDC102B, CCL1, CCL13, CCL14, CCL17, CCL18, CCL19, CCL20, CCL22, CCL23, CCL4, CCL5, CCL7, CCL8, CCND2, CCR10, CCR2, CCR3, CCR5, CCR6, CCR7, CD160, CD180, CD19, CD1A, CD1B, CD1C, CD1D, CD1E, CD2, CD209, CD22, CD244, CD247, CD27, CD28, CD300A, CD33, CD37, CD38, CD3D, CD3E, CD3G, CD4, CD40, CD40LG, CD5, CD6, CD68, CD69, CD7, CD70, CD72, CD79A, CD79B, CD80, CD86, CD8A, CD8B, CD96, CDA, CDC25A, CDH12, CDHR1, CDK6, CEACAM3, CEACAM8, CEMP1, CFP, CHI3L1, CHI3L2, CHST15, CHST7, CLC, CLEC10A, CLEC2D, CLEC4A, CLEC7A, CLIC2, CMA1, CMKLR2, COL8A2, COLQ, CPA3, CR2, CREB5, CRISP3, CRTAM, CRYBB1, CSF1, CSF2, CSF3R, CST7, CTLA4, CTSG, CTSW, CXCL10, CXCL11, CXCL13, CXCL3, CXCL5, CXCL9, CXCR1, CXCR2, CXCR5, CXCR6, CYP27A1, CYP27B1, DACH1, DAPK2, DCSTAMP, DEFA4, DENND5B, DEPDC5, DGKA, DHRS11, DHX58, DPEP2, DPP4, DSC1, DUSP2, EAF2, EBI3, EFNA5, EGR2, ELANE, EPB41, EPHA1, EPN2, ETS1, ETV3, FAM124B, FAM174B, FASLG, FBXL8, FCER1A, FCER2, FCGR2B, FCGR3B, FCMR, FCN1, FCRL2, FES, FFAR2, FLT3LG, FLVCR2, FOSB, FOXP3, FPR1, FPR2, FPR3, FRK, FRMD4A, FRMD8, FZD2, FZD3, GAL3ST4, GALR1, GASK1B, GFI1, GGT5, GIPR, GNG7, GNLY, GPC4, GPR171, GPR18, GPR183, GPR19, GPR25, GPR65, GRAP2, GSTT1, GYPE, GZMA, GZMB, GZMH, GZMK, GZMM, H2AC8, HAL, HCK, HDC, HESX1, HHEX, HIC1, HK3, HLA-DOB, HLA-DQA1, HNMT, HOXA1, HPGDS, HPSE, HRH1, HSPA6, HTR2B, ICA1, ICOS, IDO1, IFI44L, IFNA10, IFNG, IGSF6, IL12B, IL12RB2, IL17A, IL18R1, IL18RAP, IL1A, IL1B, IL21, IL26, IL2RA, IL2RB, IL3, IL33R, IL4, IL4R, IL5, IL5RA, IL7, IL7R, IL9, INKA2, IRAG2, IRF8, ITK, KCNA3, KCNG2, KIR2DL1, KIR2DL4, KIR2DS4, KIR3DL2, KIRREL1, KLRB1, KLRC3, KLRC4, KLRD1, KLRF1, KLRG1, KLRK1, KYNU, LAG3, LAIR2, LAMP3, LAT, LCK, LEF1, LHCGR, LILRA2, LILRA3, LILRA4, LILRB2, LIME1, LST1, LTA, LTB, LTC4S, LY86, LY9, MACF1, MAGEA11, MAK, MAN1A1, MANEA, MAP3K13, MAP4K1, MAP4K2, MAP9, MARCHF3, MARCO, MAST1, MBL2, MEFV, MEP1A, MGAM, MICAL3, MMP12, MMP25, MMP9, MNDA, MROH7, MS4A1, MS4A2, MS4A3, MS4A6A, MSC, MXD1, MYB, MZB1, NAALADL1, NCF2, NCOR2, NCR3, NFE2, NIPSNAP3B, NKG7, NLRP3, NMBR, NME8, NOD2, NOX3, NPAS1, NPIPB15, NPL, NR4A3, NTN3, NTRK1, ORC1, OSM, P2RX1, P2RX5, P2RY10, P2RY13, P2RY14, P2RY2, PADI4, PAQR5, PASK, PAX7, PBXIP1, PCDHA5, PDCD1, PDCD1LG2, PDE6C, PDK1, PGGHG, PGLYRP1, PIK3IP1, PKD2L2, PLA1A, PLA2G7, PLCH2, PLEKHF1, PLEKHG3, PMCH, PNOC, PPBP, PPFIBP1, PRF1, PRG2, PRR5L, PSG2, PTGDR, PTGER2, PTGIR, PTPRCAP, PTPRG, PVRIG, QPCT, RAB27B, RADX, RALGPS2, RASA3, RASGRP2, RASGRP3, RASSF4, RCAN3, REN, RENBP, REPS2, RGS1, RGS13, RIPOR2, RNASE2, RNASE6, RPL10L, RRP12, RRP9, RSAD2, RUBCNL, RYR1, S100A12, S1PR5, SAMSN1, SCN9A, SEC31B, SELL, SEPTIN5, SEPTIN8, SERGEF, SH2D1A, SIGLEC1, SIK1, SIRPG, SIT1, SKA1, SKAP1, SLAMF1, SLAMF8, SLC12A1, SLC12A8, SLC15A3, SLC2A6, SLC7A10, SLCO5A1, SMPD3, SMPDL3B, SOCS1, SP140, SPAG4, SPIB, SPOCK2, SSX1, ST3GAL6, ST6GALNAC4, ST8SIA1, STAP1, STEAP4, STXBP6, TBX21, TCF7, TCL1A, TEC, TEP1, TGM5, TLR2, TLR7, TLR8, TMEM156, TMEM255A, TNFAIP6, TNFRSF10C, TNFRSF11A, TNFRSF13B, TNFRSF17, TNFRSF4, TNFSF14, TNIP3, TOP6BL, TPSAB1, TRAF4, TRAT1, TREM1, TREM2, TREML2, TRIB2, TRPM4, TRPM6, TSHR, TTC38, TXK, TYR, UBASH3A, UGT1A8, UGT2B17, UPK3A, VILL, VNN1, VNN2, VPREB3, WNT5B, WNT7A, ZAP70, ZBP1, ZBTB10, ZBTB32, ZFP36L2, ZNF135, ZNF165, ZNF222, ZNF286A, ZNF324, ZNF442
